Gene lists read by software from the paper's tables and supplementary files (Rummagene). Names were converted to human gene symbols, whatever the organism studied; row order is not kept.

Genes (14): AKT1 BTG2 EZH2 FBXW7 HDAC1 KLF4 KLF5 LATS2 MAP3K7 MAPK7 PTEN SIRT1 TIMP3 VEGFA
Column: dmso-14-4843.nxml--Inhibitory_Target_Gene

Paper: PMC8709552
